Paper: PMC7053131
Gene lists read by software from the paper's tables and supplementary files (Rummagene). Names were converted to human gene symbols, whatever the organism studied; row order is not kept.

Column: 12967_2020_2279_MOESM2_ESM.xlsx-DE_mRNAs-ID
Caption: we performed a powerful differential analysis across the comparison groups. The results showing that **2**  Additional file 2: Table S2. The differentially expressed mRNAs and lncRNAs were identified in multiple comparisons among the EAT samples at different developmental stages
Genes (211): SMOC1 RARRES1 CHRNA2 ERVFRD-1 NRROS PLP1 KIF26A HHAT C20orf96 FJX1 CENPA SLC16A9 IRX1 PMEL DRAM1 LYZL4 CYP1A2 PIM3 RASSF6 DUSP26 ATG2A CRB3 RPL36A PHYHIPL A4GNT ZNF880 DNA2 EPOP TMEM97 CFAP57 FMOD HPCA GGCT XKR4 DLK1 CYS1 EDN2 CLDN1 FAM78B ALDH1A2 DIO3 CCDC27 ELFN1 CCDC121 CARNS1 ALDH16A1 MAN2B2 CMKLR2 HADHB TMEM178A FIRRM PLCXD3 ADH1C BMAL2 IL13 WBP2NL TMEM38A SNAI3 CMTM2 PTPRU CYP1A1 BLOC1S4 SNAPC2 KRTAP13-1 SLC43A3 LAX1 NHERF1 P2RX2 GRAP2 SCN7A PRRG3 GLYAT WDR86 GUCY2F LTB4R2 TKTL1 PSKH1 SLC10A1 SNAI1 ADH1A DPP10 PNMA8B CNOT10 SHISA3 CPSF1 CIMAP2 CDH19 PTPN13 LDHAL6A TEX35 ESRRG CIB2 SEMA6D FPR3 SOX9 PBX4 TNNT3 TMEM192 CACNA2D4 OVOL3 UTP15 CSTA SERTAD3 LAD1 USHBP1 DDN SERPINA3 DNAJC5G RHOV TIPE3 MROH7 RORB RPRM RND1 RAB4B CATSPERZ CLSTN2 TET1 PI15 ZDHHC11 ZFAND5 TBX21 MPZ ADRB3 CSRNP2 SIRAL2 ATG101 TNF BRMS1 JAZF1 ATP1A2 CCL24 COX17 PLA2G2C SPATA16 FAM3B CFAP45 OR10J1 CACNG1 PRKAR2B SCO2 HAVCR2 ARMC6 PDE8B TMEM52 GRIP2 TMEM150C NNMT CCDC51 ZCCHC18 PRR5 COXFA4L2 KLF17 CXCL14 ZGLP1 SRSF6 PEG3 TIAM1 CRHBP HK1 IRGC PRKCZ GPM6B H2AP HCN3 KIRREL2 PRRX2 FOSB KCNE5 SIT1 FAM178B SLC26A4 GLIS1 FTCDNL1 VENTX PSD2 RAB9B PKIB RBM24 LMTK3 LENEP UCN2 SYT8 NAGPA RHBG SRFBP1 SULT1C2 PRICKLE3 PCED1B CHGB FGD4 TGM6 DKKL1 SLC16A1 LENG9 DEFA4 ZNF385A PCP2 VSTM2L CLIP3 FBP2 FHOD3 SPAG5 GRAMD1B TPRG1 SUSD4 GPR32 TSACC LHX2 TICAM1 RAB38

Column: 12967_2020_2279_MOESM2_ESM.xlsx-DE_mRNAs-ID_1
Genes (779): ADIRF TMEM141 FMO2 AURKAIP1 RTN4IP1 NAF1 FITM1 GCNA SLC43A1 CEP126 LYSMD4 SETBP1 CLDN23 PPA1 SLC33A2 SLC2A4 UST LUM LZTS3 TNNI1 ARHGAP12 KRT14 SDF4 FGFBP2 SF3A2 CNRIP1 EPS15 S100B GOLGA8N NME5 RGS17 WDR86 CCND1 TMC6 ISOC2 CFD SEC22A ACKR4 ACTN2 DLGAP5 LAMB3 TOR3A FIBIN ZNF595 PLP1 MET LCN2 LVRN ALDH2 RGS22 BDKRB2 NR2F1 PRKACA MYL11 AASS CLMB H2AC14 VAV1 MSRB1 CYP4F12 SPNS2 FZD5 CARD6 DLST UBE2S NDRG1 PPP1R1A TCAP ELL3 MAMDC2 RAPGEF4 ANKRD2 PHPT1 YKT6 UMAD1 HCAR3 DEPP1 JADE3 MYEF2 TRHDE PAIP2B GAB2 DPT CLIP4 HACL2 CDCA5 TAF5 FILIP1 ZSCAN31 MKX CENPE FSCN1 GPR45 AGPAT3 GPLD1 SLC44A1 ACACA GPR88 GOT1 SLC16A2 MACIR CACNA2D4 HRCT1 SLC22A5 SLC27A4 RHBDF2 OR5V1 HSD11B1 PCDHGA4 KCNK3 STX10 ZFAND5 ABHD5 PSMD3 TC2N OR2B6 CXCL14 MORC4 MCOLN1 H2AC8 ZFP30 ALPK2 MRPL34 ACVR1C C14orf93 SKA3 MT-ND6 ENPP4 DLX5 HOXA4 ABCA8 MRPL37 GCKR PKM DNAJA3 FST MMD KLKB1 DTL DEFA4 MCCC1 WNT11 TIMM8B FAM228B ATP6AP1 FAM184A GRAMD2B MYO16 MPV17L2 FBXL4 GDPD5 DYNC2LI1 PLSCR4 ACBD4 HHIPL2 PIBF1 IFI44 PFKFB3 PALM2AKAP2 RAB6A MELK KCTD6 LMOD2 SP6 GHR TMEM52 ZNF501 ZFAT PSAP SLC27A6 ERCC1 ZCCHC7 CLSTN2 TOMM40 DDX43 GET3 LIMA1 ACOT4 POLI TSPO SLC25A39 ACSS3 TAFA5 ELANE ASB9 MPPED2 KLF10 ZFHX4 LILRA6 ZC3H6 PLCB4 DYNC1I2 TRIB3 SH3D19 TUBD1 GPR155 ST6GALNAC2 GPD1L KIF18B GFPT2 IGSF10 UNC5CL ARHGAP10 LONP1 MYL2 POLR2E FJX1 SNX16 USP35 ZBTB4 SCAND1 TMEM95 MYF6 MTURN MAP3K5 ZNF329 PYGM DNAI3 WBP2NL SCARA3 PRSS35 H1-2 C3 SAV1 ZNF30 ALDOA ADIPOQ DDIT4 POPDC3 NDRG4 C2CD5 DGAT2 CYB561D1 CHN2 FGF10 CARNS1 ASB5 FXYD1 NDNF LIMS1 NCAPH EPB41L4B OAT PSMG3 C2CD2 MTFP1 NFS1 STOX1 ZNF571 HOMER1 VIT SEMA3G TAF3 RERG PHOSPHO2 HACE1 ASPG ATOSA CHI3L2 ADH1B P4HB P2RY12 CHADL ACTC1 QPCT CKM NGFR TMTC1 ZNF596 SLC25A27 BRI3BP NCBP2AS2 LMNB1 ENPP6 H2BC5 BBS10 PREB PRICKLE2 ARHGEF26 TWIST1 MIF ARMCX1 RCAN2 SPATA6 SESTD1 ADRB2 PHF3 PDZD4 FNIP2 TNNT1 PREX1 CAT NME1 CAMP CTPS2 CNTN4 PPP1R14B GNRH1 TAF4 DENND2D KL SERPINH1 FCN3 PRTG CKB ANGPTL8 ANG MCOLN3 CDH19 SWT1 SERPINE1 ENO1 PGBD1 APOL6 CMAS PPBP THEM6 GSTM5 CNGA1 COX17 ATP6V0D1 DGAT1 USP27X FCGRT FOXC1 PPP1R3C ABCA9 NWD2 PRC1 MEGF8 SLIT2 HTRA1 ZDHHC19 ZNF526 ZNF546 TMEM35A RAI2 MYL1 SENP6 CYBRD1 HTR5A MAN2A2 MAOA SLC27A2 ZP4 ZNF805 SLC2A6 ADH1C ZUP1 GBP2 SLC25A11 C14orf180 ZDBF2 ZNF623 FOXM1 PPL ABHD15 ZNF680 GK3 ORAI1 FAM78B ZNF334 TOP2A MAP2 IGFBP6 PCOLCE2 DNAH17 ADAMTS5 CRYBB3 FBP1 TYMS INTU ITIH5 C6 GK RNF217 MRPL12 ANLN HAS2 DORIP1 MSANTD2 AZGP1 SLC50A1 STAT4 AP2S1 FAM161A SEC24C SDC2 CDK5 MRPL4 GLT8D2 AMPD1 AKR1B1 FZD7 TRAF6 ABHD3 EYA2 MYH2 ACTA1 TLR9 KRCC1 CDCA7 FERMT2 MRPS12 ACLY PLAAT3 GPRASP1 ABCA6 CCL8 ELOVL7 SACK1D NEB SOX9 ELOVL3 MECR LACTB2 TAF1D GPM6B GNAI1 MAP4K2 CENPF LRRK2 CFAP69 CYP11A1 ZNF404 ARHGAP21 ADTRP ZBTB2 GORAB MSANTD1 ECHDC3 MARS2 ST6GALNAC4 CFAP70 RGS6 SYPL2 KIZ HYKK RGS7BP RGMB SLC52A2 MAMDC4 TMEM237 CLGN SLC25A1 DDX60 CDKN3 MXI1 KCND2 BBS12 NIPSNAP3B NTN4 SERPINA10 RSPO3 CALB2 GNB2 SRPX TF AGT MOB3B RNASE2 SATB1 TENM3 PRADC1 DPP10 FABP3 CASP12 ADAM12 ENPP2 OR51E1 ADGRD1 KLHL41 FGF2 ADRB1 DIO2 SOWAHA TEAD1 SEC61A1 FCN1 TMEM212 H2AC6 CDKN1B EGFL6 SLC27A3 TMEM132C CPN2 ITPA CPED1 MYDGF CBX7 NCAPG C1QTNF7 SSPN MTPN FARSA REEP6 LHFPL6 ZNF296 MYOZ1 ARL13B DRAM2 XAB2 SETD7 PTGER3 NUSAP1 APLN SPSB1 TCF7L2 SULT1C2 GRAMD1B KLF17 GJB2 ROGDI ACP2 ZNF319 SLC39A7 CYP4B1 CLDND2 PPTC7 CMKLR2 CLK1 CILK1 SLC16A9 FAR2 SLC35C1 IRX3 MRPS16 LRP11 CHODL LTF UPP1 APCDD1 ARID4A ZNF480 EGFLAM PRKCD TOX3 ZNF14 SMTNL1 CHI3L1 HLF TUBB4B ZNF576 ID4 ZNF610 CNTN3 LRRC69 IRS2 LRIG3 NUMB TTLL7 DYNLT2B SIGMAR1 CDKN1C CBR3 XPC TKT ZNF112 FBXW5 H4C8 OSGIN2 LTC4S S100A9 KANSL1L SOD3 THUMPD2 GMCL1 MVB12A TRPC1 CEP55 HPDL LONRF2 NHS SPP1 CLPTM1 GINS3 SOSTDC1 NPY1R MCRIP2 DMRT2 PNPLA6 CATSPERD HERC5 LIMD2 MYBPC1 AGTR1 CDKN2B FCGR2B MYZAP YAP1 ZFP14 SRPK3 PLXNB3 STXBP6 PIGP MYOC CHL1 UCP1 UBE2C PPM1G KIF20A ARHGAP22 MAP1LC3C MB SYNM MSTO1 AGPAT2 HBM ZBTB34 FAM178B SUSD4 CST1 EIF5A PRG2 CHRDL1 FNDC4 SECISBP2L AIRIM THSD7B BCL7C PCDH19 SKI MROH2A IGFBP2 FLAD1 APOD APOBEC3B ZNF780A CDC20 CYS1 NRIP1 GAPDH DUSP23 GYG2 THRB ZNF782 KCNE5 TMOD2 SYCP1 ZNF823 HYAL1 GON7 ACSM5 CELF6 MADCAM1 ATP6V0B NUF2 AMOTL2 PTTG1 GSDME IGLL1 HIGD1B SPMIP4 EFEMP1 SHCBP1 BTBD8 ARHGEF6 NECTIN3 RTN1 PGBD5 ORM1 OSBPL11 ADH1A FABP4 NUCB1 RNF175 REEP1 TMEM38A AACS ADHFE1 PSENEN ZNF540 WNT2 IGFALS MPO BCL9 RNASE4 SPATA7 LIMCH1 PTPN13 SLC19A3 ATP8B4 STC1 NET1 H2BC9 NEGR1 SORBS1 EOLA1 DHCR7 PDGFRL PRIMA1 SLN RAD51AP1 ACOT11 TWIST2 ALDH1A1 ERO1B CA3 GALNT15 ROBO3 GAREM1 TNNC1 MNS1 PMVK PCLAF MPC2 TLNRD1 PAM16 ACADL TLE5 ZNF347 CCDC186 PTP4A3 MYOM1 GOLGA8A CBFA2T3 RERGL EYA1 CYCS INHBB GLRX2 FAM117A NMU SIRPD BBS7 GSTA4 ZNF385D SREBF1 PLD3 ZMAT1 FMO3 PPIF HNMT MORC3 ALDH6A1 ADRA2A UBE2T DHRS11 PSKH1 FGD4 PLXDC1 UBE2M XKR4 PIGW ECM2 FKBP2 SCD CYP4X1 LRP1B RAB23 AADAC TGFBR3 TRPS1 SELENOP TIMM44 ZSCAN16 SFRP1 RNF150 EGLN3 SLFN11 CTH BRMS1 MLST8 S100A8 ZNF468 PRELP NPY5R PCDH9 ATAD3A PM20D2 EFHD1 NR3C2 ZFP37 TMEM140 RARRES1 GDPD3 CNKSR2 ZCCHC8 SCN7A

Column: 12967_2020_2279_MOESM2_ESM.xlsx-DE_mRNAs-ID_2
Genes (924): TAFA5 CRTC3 CRMP1 ATF5 RDH5 RAB23 IRF2 MOB3B PER2 EPS15 TMOD2 CNRIP1 PPP1R3C DISP1 SLC10A1 BMAL2 PSMD3 ERAL1 GCKR CNKSR2 MAN2B2 KCTD6 FBLN2 ROGDI HTR1A OSBPL6 MROH2A PALM2AKAP2 SFRP5 COL9A3 CLIP4 KRCC1 ZNF404 ERVFRD-1 UBQLN2 YPEL5 LCN15 APCDD1 C17orf67 MYG1 PYROXD2 PILRA BBS7 PRKRA ARHGAP12 GFPT2 TMTC1 SLC33A2 CLK1 SNRK NDFIP1 KCNK3 SEZ6L2 LMOD1 S100A9 FZD7 ZBTB4 MAP4K2 CHRNA2 TPRN RNF2 SPATA6 RANBP2 ENO1 CDKN1C TTLL7 NOTCH2 MXRA7 MRPL35 NMNAT2 SERTAD4 GHITM S100A8 ATAD3A SRPK3 MRPS16 DYNLT2B HOXD4 TNF ESRRA SYPL2 NAALAD2 ZCCHC9 NAGS ATG4A SMNDC1 TMEM171 SHISA3 CALM1 AMOTL2 ZNF385D NSDHL MSS51 SF3B4 CCL8 TM2D2 DMRT2 GBP1 MRPL12 PIM1 MINDY1 FAM221A LRRC56 AZGP1 CCDC102A ANG TMEM141 MNS1 ARHGEF26 EXOC8 LOC728743 GORAB KIAA0040 BRI3BP EIF5A2 ZNF836 RPRM LZTS3 VCF1 LTB4R2 HMGCLL1 SYNM SIRAL2 YIPF4 PRNP C2CD2 COXFA4L2 MYOC CILP BBS12 POLI ADTRP RAB21 APLN MS4A14 PGBD5 RABIF TOX3 SKA3 PRSS35 NDRG4 RND1 RCOR3 ANKRD12 INPPL1 LIMS1 ZNF880 PCDHB14 ODF2L SHISA5 MYO16 MPV17L2 ARID4A DENND11 GON7 RASSF9 UTP15 SNX16 C5orf34 MMEL1 RNF111 ALDH1A1 CYP4F2 USP45 THSD7B LTC4S RND3 KRTAP10-11 TTC39C RASSF4 EID2B AQP9 SHMT2 DRAM2 C3orf70 LMTK3 DDX46 DEFA4 FAM184B AIRIM TEX47 ZNF319 ACVR1 NDUFB3 NHS METTL21A ZNF600 ALDH1A2 TGFBR3 MAP2 PLD1 SLC35D2 GLIS1 SACK1D OAT ELL3 RASSF6 APOD TC2N PPP1R2 NRIP1 KIAA0232 ABHD3 ZNF780A H2AC8 FGF10 RAB8A FPR3 ZFP30 CCDC159 EED CAPN12 SARAF PLCB4 ADH1A CTPS2 SAMD8 TMEM150C FXYD1 RWDD2A ARL13B ELANE PTGES2 FMO3 PERP ENPP4 FILIP1 SPMIP4 ANKRD65 CNTN4 BTN2A1 FKBP2 NEGR1 WLS CDH17 PPL ZNF345 KCNJ11 CBFA2T3 RBBP8 ABCD2 SELENOM SPDYE2 PPARA ANGPTL8 RORB KBTBD6 ZNF823 NTF3 UCP1 KIF2C HOMER3 LAMB3 PGBD1 ELAPOR2 POGLUT3 SERPINH1 PLD3 PRRG3 SPA17 SPNS2 ZBTB2 RNF208 LONRF2 ROBO1 ZCCHC8 INSM1 ADRA2A AZI2 TMEM225B RASGRF2 LDHC SIRPD PCNX1 PHF11 GFI1 GPATCH1 NDRG1 FAP YPEL2 RASSF10 CYSRT1 CCER1 SLC39A7 ARMCX1 LONP1 NUPR1 DUSP22 CDRT15 LCN1 LENEP ZNF862 ZNF680 GALNT12 DDX60L C3 NPY5R QRICH2 LDHAL6A MCAT CCDC154 BBS10 ZDHHC13 TDRD7 FMOD FZD5 LRP1B TERF2IP GLDN MYBL1 SNRNP200 CHL1 TOMM40 PHB2 CMTR2 GRM4 CHGB SERPINB12 EMC7 SGPP1 ACOT11 XPC RHOBTB1 BMAL1 MAP3K5 TMEM212 RAB9B UBE2S CHST8 CCDC27 SLC16A1 MBIP MS4A7 FBXO46 ZCCHC13 TLNRD1 PIWIL4 POMC ZNF805 SQOR SLTM H2AC14 EIF3H B3GNT3 ERCC1 RNF217 TTC39B GRIP2 CDH16 CYB561D1 ADGRB2 PTGER4 RECQL DIO3 GBGT1 GBA2 CYP1A1 NHERF1 TXNDC16 ADH1B AIG1 SPOP TIMM8B BTBD8 MBOAT1 STOX1 CXCL14 BTN3A3 MFAP2 EYA2 C14orf93 LURAP1 ZUP1 CEP126 CTNNAL1 GRAMD1B PBX4 EGLN3 MAMDC2 TRIM33 TMEM95 HERPUD2 SERPINI1 CCL5 BMPER EPC2 ZNF623 SSPN OARD1 FHOD3 RCAN2 CNN3 LMNB1 ADAM12 ZCCHC18 FAM228B DRAM1 COCH LRIG3 SORBS1 USHBP1 ARMC6 EME1 TMEM97 AURKAIP1 LENG9 RNF151 CHADL AP4M1 TSSK1B LYRM7 ACSL4 CRY1 CDNF ZNF480 DKKL1 TSACC BEX5 ST6GALNAC4 PCDHB16 RSPO3 SFI1 TAB2 DCLRE1A NR3C1 INTS2 SNX29 UHRF1 ABCA5 PDGFRB ZFP37 SIAH1 SARS2 ANO3 DNA2 ALX3 KIR3DS1 MROH7 TMEM38A GBP2 PLAC8L1 CLDN16 SLC25A43 HTR5A MILR1 PIMREG DMRTB1 MLLT3 CCDC51 KDSR SLC4A1 TMEM14A ESRRG ANTKMT HLA-DQB2 TF PPP1R14B BAG5 YKT6 LIN7A TAF1L N4BP2L2 SELENOP DTL CLGN PRRT3 DORIP1 LILRA6 DUSP26 ERO1B KLF11 TNNT3 HTRA1 HPSE2 FRMD1 LIG1 THEM6 S100A3 C20orf96 ASB9 PLVAP SEC22A ARHGEF6 SPECC1L FOLR3 GTF2E1 PYGM ABHD15 CHAMP1 CCL23 CDK15 GSTM4 NPY1R STX11 PTGER2 TMC6 C6orf141 PHPT1 CA1 PPBP GGTA1 FLT1 PPIL4 CACNA2D4 C6 NR3C2 CPS1 PCDHGA4 CLDN5 ZSCAN16 LAX1 DLK1 RELT ASB16 TRMT1L CATSPERD FBXL4 TNFRSF11B SLC49A3 TMEM200B GPBP1 CIB2 HOXC12 ODAD3 TNFSF10 IFIT2 CSF3R HACE1 SF3A2 H2BC5 ABHD13 ZNF200 ANK2 POLM CTSD UBE2M ALDOA FAM107B ATP8B4 HPCA TCN1 ZNF329 MYBL2 GIPR SLC26A4 BCL6 SLFN11 SMAGP TIAM1 AGR2 KIZ E2F1 SLC27A4 TMEM243 CRNKL1 SLC25A37 IRGC DHX36 PRRX2 PRIMA1 SATB1 MET HOXC6 TAF5 CMKLR2 TMEM237 ELL2 PHF3 RNASE2 TRPC1 EGFLAM SYT17 MTPN PIP4P2 CDK17 SDSL PTP4A3 IGF2BP3 PLXNB3 SWT1 NHLRC3 NUMB CFAP45 KL PPP1R18 CHRM4 TUFT1 CCIN C1QTNF7 ZXDA SMURF2 HMGB3 CTSZ KLF10 SLC50A1 IRX3 ADCY7 BCLAF3 ZNF30 ABAT ELOVL7 BCL7C NSD3 GPR32 TRPS1 SLC41A2 CALB2 CYP4F12 LRRC25 KLKB1 UST URGCP AK1 PRR5 LACRT GCNA SERPING1 SKI APPL2 PFKL KIF18B H2BC9 TMEM132E ITPKA IGFALS PSKH1 TDRD6 EFHD1 ZDBF2 KIR2DS5 PNRC2 KIF3A EFEMP1 SLCO4A1 CBX7 GOLGA8A FGFBP2 TMEM35A SOX9 UCN2 REV1 GUCY2F RTN1 CYCS ANLN CENPQ NDUFS3 TEX30 LRFN3 S100A6 C12orf57 CXCR1 AMIGO2 MYOM1 TIMM44 PARM1 ACKR4 KLRG1 MB21D2 DLST BORCS5 CRACR2B ABCA8 SLC25A39 ASCC3 PLSCR4 ACTL8 MRPL21 SLC25A35 NGFR MSRB1 LIMA1 HBM FASTKD1 PLCXD3 TMEM140 FGF2 WIF1 PKP2 PLXDC1 THOP1 C8orf88 CYP11A1 TENM3 RAD54L PIGA CBR3 WDR53 CEP131 ST6GALNAC3 RASSF3 SDF4 DDIT4 LIMCH1 CDKN2B PROKR2 INTU S100P RGS17 EGFL6 MCRIP2 LIPT1 SLIRP P2RX2 AK5 ANXA4 FAR2 TIPE3 FITM1 PMEL PAIP2B TBK1 CBLN3 MYO15A NUCB1 FOXM1 ZNF26 MOAP1 FAM76B JAZF1 MSRB3 GRAMD2B PLA2G5 ZFP14 ZNF468 CFD SPTLC3 BHLHE22 SGMS1 SIGLEC15 SVIP PRORP ORAI1 CFAP418 LRRC69 LAD1 PMVK ZNF792 COMTD1 PGAP1 CARD6 TPST1 SETD2 SYBU MAP9 TAF3 SENP6 MYZAP ZNF546 TUBD1 ALPK2 IGSF10 HERC5 DDX60 BAALC MEGF8 NTN4 MRPS12 NR2F6 KANSL1L NNT CDKN1B DUS1L SOD3 PGBD2 KREMEN2 PLCL1 CELF3 RXRG ACBD4 PTPRU CYS1 WDR5B GATA3 MAL2 ZMAT1 KLK8 CASP6 RAI2 RFXAP CSRP2 NNMT ZNF669 KIF7 PCED1B MSANTD2 GAPDH CHCHD3 TINAGL1 RBL2 PLAAT1 PRELID3B LUM RETREG1 SLC6A1 MEPCE ZNF45 PPP5C GNLY NME1 USP27X SLC16A2 MORC3 C14orf180 NBPF20 DNAJC5G H2BC15 RETN TRAF6 LDLRAP1 SEC61A1 CELF6 DNAI3 S100B MPO PSMG3 ANKRD13A VWA7 KEL ERCC5 CADPS2 MIER3 PCOLCE2 AASS PRKAR1B NMU ZSCAN31 BTN3A1 RNF19B PNCK KIF17 FGFRL1 FYN LYZL4 KLC2 GJB2 IFT54 OSGIN2 HACL2 GLYAT SLC66A3 RNF180 COX4I2 HOMER1 STXBP6 SUSD4 BBX OR51B2 CLDND2 GSTM3 TMEM255A RNASE4 SELP ADAMTS5 ZNF25 CMAS BDH1 PATL2 SERPINB10 EID2 FEM1C PRICKLE3 GNRH1 H4C8 ATP1A2 SELENOK FCN3 MTF2 ZNF296 GXYLT1 RNF150 NUCB2 RAB4B ZC3H6 PRG2 PAPSS1 SHPK PLPPR4 BIRC7 PTGFR MED10 SLIT2 MIF TMEM151A C3orf18 NECTIN3 UVRAG SIT1 SFXN3 MSH4 USP37 ZNF696 ZNF528 CNTN3 CTH PRELP CLIP3 SLC6A7 PRICKLE2 RGS7BP SS18L1 TEAD1 CYP4X1 PLEKHG1 FARSA GOLGA8N DNAJB13 MRPL4 ELN USP35 ZXDB CACNG1 PKM ZNF782 HSD11B1 DDX43 PKIB KRT8 HAGHL UBE2T WASHC5 MYBPH ADRB2 MELK
